Paper: PMC7152316
Source: Rummagene, which extracts columns of genes from supplementary tables. Genes are given as human symbols even where the study used another organism, and not in the table's order.

Column: main.nxml--Cytokines
Caption: Cytokines (see **Table 5–8**)  Cytokines, Chemokines, and Colony-Stimulating Factors in Human MilkCXCL1CXCL8 (IL-8)CXCL9CXCL10CCL2CCL5CCL11TGF-β
Genes (7): IL6, IL13, IL15, IL7, IL10, IL2, IL4

Column: main.nxml--Chemokines
Caption: Cytokines (see **Table 5–8**)  Cytokines, Chemokines, and Colony-Stimulating Factors in Human MilkCXCL1CXCL8 (IL-8)CXCL9CXCL10CCL2CCL5CCL11TGF-β
Genes (6): CXCL10, CCL5, CCL2, CXCL9, CXCL1, CCL11
